Source: Rummagene, which extracts columns of genes from supplementary tables. Genes are given as human symbols even where the study used another organism, and not in the table's order.

Genes (13): ATF3 BAG3 CCNL1 GADD45B HMGB2 JMJD6 MAFF NDRG2 PPP1R15A TIPARP TRIB3 TSPYL2 WSB1
Column: Table_1.docx-0-Gene
Caption: (Applied Biosystems, USA) according to the manufacturer’s instructions. The primer sequences are listed in **Table S1**  Click here for additional data file

Paper: PMC10077735
